Gene lists read by software from the paper's tables and supplementary files (Rummagene). Names were converted to human gene symbols, whatever the organism studied; row order is not kept.

Genes (29): ABLIM3 ACOXL BCR CAMTA1 CCNI2 CHRM2 COL4A4 CPLX4 DENND1A DHX36 DLL1 DPF3 EIF3E FOLH1 FOXL1 FTO HAS2 HNF1B HSPA8 LPAR1 NYAP2 OSTM1 PLPP3 RARB ROBO3 SOX10 SPNS3 TP53 UFL1
Column: main.nxml-Table_2-Gene

Genes (39): ABLIM3 ACOXL BCR CCNI2 CDKN2A COL4A2 COL4A4 CPLX4 CTXN2 DENND1A DHX36 DPF3 DTWD1 EIF3E FOLH1 FOXL1 FTO GPR149 HAS2 HNF1B LIG1 LPAR1 MUSK OR2K2 OR4A5 OSTM1 PLPP3 PTPRJ RARB ROBO3 SH3PXD2A SNAP23 SOX10 SPNS3 TP53 TPRX1 TRIM48 UFL1 WWOX
Column: main.nxml-Table_3-Gene

Genes (27): ABLIM3 ACOXL BCR CCNI2 COL4A4 CPLX4 DENND1A DHX36 DLL1 DPF3 EIF3E FOLH1 FOXL1 FTO HAS2 HNF1B HSPA8 LPAR1 NYAP2 OSTM1 PLPP3 RARB ROBO3 SOX10 SPNS3 TP53 UFL1
Column: main.nxml-Table_4-Gene

Genes (28): ABLIM3 ACOXL BCR CCNI2 COL4A4 CPLX4 CTXN2 DENND1A DHX36 DPF3 EIF3E FOLH1 FOXL1 FTO GPR149 HNF1B LPAR1 MUSK OR2K2 OR4A5 OSTM1 PLPP3 PTPRJ RARB ROBO3 SOX10 SPNS3 TP53
Column: mmc1.pdf-0-Unnamed_0; mmc4.pdf-12-Unnamed_0

Genes (11): CDKN2A COL4A2 DTWD1 HAS2 HNF1B SH3PXD2A SNAP23 TPRX1 TRIM48 UFL1 WWOX
Column: mmc1.pdf-1-LIG1; mmc4.pdf-13-LIG1

Genes (16): ABLIM3 ACOXL COL4A4 CPLX4 DENND1A DHX36 FOLH1 FOXL1 FTO HNF1B LPAR1 OSTM1 PLPP3 RARB ROBO3 TP53
Column: mmc1.pdf-2-Unnamed_0; mmc4.pdf-14-Unnamed_0

Genes (8): BCR CCNI2 DLL1 DPF3 EIF3E HAS2 SOX10 UFL1
Column: mmc1.pdf-3-LPAR1; mmc4.pdf-15-LPAR1

Genes (21): ABLIM3 AFAP1L1 ARHGEF26 CDKN2A CDKN2B COL4A4 DENND1A DHX36 FAM180B FOLH1 HACD4 KIF3A NUP160 PCGF6 PKP2 PLPP3 PTPRJ RAB36 RHBDD1 RSPH14 TM4SF20
Column: mmc1.pdf-7-ID; mmc1.pdf-7-hgnc_symbol; mmc4.pdf-19-ID; mmc4.pdf-19-hgnc_symbol

Genes (17): ARMC2 CRIPT CRX DENND1A DPF3 EXOC7 FOXO1 IRF8 MALT1 MUSK PKP2 PLPP3 PSMB3 SYCP2L TBX3 TRIM48 TXNDC5
Column: mmc1.pdf-8-mol_name; mmc4.pdf-20-mol_name

Genes (25): ABLIM3 ACOXL BCR CCNI2 COL4A4 CPLX4 DENND1A DLL1 DPF3 EIF3E FOLH1 FOXL1 FTO HAS2 HNF1B LPAR1 OCA2 OSTM1 PLPP3 RARB ROBO3 SOX10 SPNS3 TP53 UFL1
Column: mmc1.pdf-11-DHX36; mmc4.pdf-23-DHX36

Paper: PMC11228954
